Paper: PMC11420008
Gene lists read by software from the paper's tables and supplementary files (Rummagene). Names were converted to human gene symbols, whatever the organism studied; row order is not kept.

Column: fphar-15-1397203.nxml-TABLE_1-Full_official_gene_name
Genes (16): VIM, HLA-DPA1, FLT3, NAALAD2, CXCR4, MAPK1, OPRM1, CXCR3, KIR2DL3, CD276, TNFSF9, DLGAP3, CIC, KIR2DL1, MAPT, TNFRSF13B
